Paper: PMC3108459
Gene lists read by software from the paper's tables and supplementary files (Rummagene). Names were converted to human gene symbols, whatever the organism studied; row order is not kept.

Column: v1.xml-Table_1-Cytoband
Genes (17): OCA2 BAK1 CFAP251 TMCC2 HFE ARHGEF3 FBXO7 BET1L SIRPA TPM1 PIK3CG JMJD1C TAOK1 EHD3 AK3 PTPN11 CD226
